Paper: PMC3218845
Source: Rummagene, which extracts columns of genes from supplementary tables. Genes are given as human symbols even where the study used another organism, and not in the table's order.

Column: gb-2011-12-6-r57.nxml--Gene
Caption: The mean AUC for BioGraph's prioritization of disease genes among all human genes is 9**2**  Top inferred genes for schizophreniaPRLARID4BHTR1ADRD2DNMT3BDNMT3AFSTL1SYN3MYLIPEFEMP2UTRNOMGBACE1HIPK3TAC1ATXN1SYN1RTN4IP1CDKN1ALINGO1
Genes (20): ARID4B, ATXN1, BACE1, CDKN1A, DNMT3A, DNMT3B, DRD2, EFEMP2, FSTL1, HIPK3, HTR1A, LINGO1, MYLIP, OMG, PRL, RTN4IP1, SYN1, SYN3, TAC1, UTRN
